Paper: PMC13672100
Source: Rummagene, which extracts columns of genes from supplementary tables. Genes are given as human symbols even where the study used another organism, and not in the table's order.

Column: 41551_2025_1549_MOESM1_ESM.pdf-2-Species_Human
Genes (13): GABBR1, GAP43, GRIA2, NSF, SNAP25, SNAP91, STMN2, STX1B, SYT4, TUBB2A, TUBB2B, TUBB3, UCHL1

Column: 41551_2025_1549_MOESM1_ESM.pdf-3-MFN2
Genes (6): GAPDH, NKX6-1, OPA1, PTCH1, SHH, VDAC1

Column: 41551_2025_1549_MOESM4_ESM.xlsx-Supplementray_Figure3-Supplementray_Figure3c
Genes (23): ACHE, CHAT, DDC, GAD1, GAD2, LHX3, LMX1A, NKX2-2, NKX6-1, NKX6-2, OLIG2, OLIG3, PAX3, PAX6, PAX7, SLC17A6, SLC17A8, SLC32A1, SLC5A7, SLC7A7, TH, TPH1, TPH2

Column: 41551_2025_1549_MOESM4_ESM.xlsx-Supplementary_Figure7-Supplementary_Figure7b
Genes (12): GABBR1, GAP43, GRIA2, NSF, SNAP25, SNAP91, STX1B, SYT4, TUBB2A, TUBB2B, TUBB3, UCHL1

Column: 41551_2025_1549_MOESM5_ESM.xlsx-Source_Data_Extended_Figure_6-extended_figure_6a
Genes (24): HOXA10, HOXA11, HOXA13, HOXA6, HOXA7, HOXA9, HOXB13, HOXB6, HOXB7, HOXB8, HOXB9, HOXC10, HOXC11, HOXC12, HOXC13, HOXC6, HOXC8, HOXC9, HOXD10, HOXD11, HOXD12, HOXD13, HOXD8, HOXD9
